Paper: PMC5548434
Source: Rummagene, which extracts columns of genes from supplementary tables. Genes are given as human symbols even where the study used another organism, and not in the table's order.

Column: v1.xml-Table_2-MMP_TIMP
Genes (5): MMP9 MMP2 MMP14 TIMP3 TIMP1
